Paper: PMC11154789
Source: Rummagene, which extracts columns of genes from supplementary tables. Genes are given as human symbols even where the study used another organism, and not in the table's order.

Column: JCSM-15-1016.nxml-Table_3-Gene
Genes (27): ACTN2 ANK2 BIN1 CALM2 CD74 COL15A1 ENO3 FTL GNAS HSP90B1 IGF2 IGFBP5 JPH1 KLHL41 KRT8 MT-ND2 MT-ND4 NEB OTULIN PKM RNASET2 RPL13A SPTB TPM1 TPM2 TRDN TTN

Column: JCSM-15-1016-s002.xlsx-ST10_Blue_Module_Genes-Unnamed_1
Genes (1405): ABCA6 ABCA8 ABCC9 ABLIM2 ABLIM3 ACACB ACAD11 ACADM ACAP1 ACKR3 ACO1 ACOT2 ACP3 ACSL3 ACSS1 ACTA1 ACTN2 ACVR2B ACY1 ADGRA2 ADGRF5 ADM5 ADNP2 ADPRHL1 ADSS1 AFF1 AGL AGPAT4 AGPAT5 AGTR1 AHCYL2 AIG1 AK1 AK3 AKAP13 AKAP6 AKAP9 AKR1B1 AKR1B15 ALDH1L1 ALG10B ALG14 ALPK2 ALPK3 AMDHD1 AMOT AMOTL1 AMPD1 AMPD3 ANGEL1 ANGPTL2 ANK1 ANK2 ANK3 ANKFY1 ANKRD1 ANKRD18B ANKRD2 ANKRD28 ANKRD34A ANKRD34C ANKRD39 ANKRD40 ANO10 AOC1 AOPEP AP1S2 AP3S2 APBB2 APC APCDD1L API5 APLNR APOBEC2 APOL3 APOOL ARFIP1 ARG2 ARGFX ARHGAP10 ARHGAP5 ARIH1 ARK2N ARL11 ARL2BP ARL5C ARMC6 ARMCX1 ARMH4 ARPP21 ARSI ASB10 ASB12 ASB16 ASB2 ASB5 ASPN ATAD1 ATG4D ATG9A ATL1 ATP1A2 ATP1B4 ATP2A1 ATP2A2 ATP2B2 ATP5F1D ATP5ME ATP8A1 ATP8B1 ATP8B3 ATXN1 ATXN2 ATXN7 AURKC B4GALNT2 BAIAP2L2 BCL2L13 BCL9 BCO1 BEST3 BICRAL BIN1 BIVM BLTP3A BMP10 BMPR1A BORCS6 BPIFB3 BPIFB6 BRF2 BRINP1 BRWD3 BTAF1 BTBD10 BTBD16 C10orf71 C11orf52 C14orf93 C16orf54 C16orf78 C19orf12 C1orf202 C1orf21 C2CD4D C4BPB C4orf54 C5 C6orf52 CA3 CACNA2D1 CACNB1 CACNG1 CACNG5 CACNG6 CACNG7 CALCOCO2 CALML4 CAMK1D CAMK1G CAMK2A CAMK2B CAMK2D CAMK2N2 CAMP CAP2 CAPN3 CARD19 CARMIL1 CARNS1 CASQ1 CASTOR2 CASZ1 CATSPERD CATSPERH CAVIN2 CAVIN4 CBR3 CCDC171 CCDC178 CCDC196 CCDC28B CCDC43 CCDC69 CCDC74B CCDC88A CD1A CD300LD CD34 CD93 CD99L2 CDC25A CDCA3 CDH13 CDH15 CDH2 CDH5 CDIN1 CDK19 CDK20 CDK5RAP2 CDPF1 CDYL CECR2 CEP104 CEP350 CEP68 CEP85 CES2 CES3 CFAP126 CFAP20 CFAP263 CFAP97 CFL2 CHAMP1 CHCT1 CHD5 CHD6 CHMP3 CHRD CHRM4 CHRM5 CHRNB1 CHRND CHTF8 CIROP CKM CLCN1 CLCN3 CLCN4 CLDN18 CLIC5 CLIP1 CLK4 CLSPN CLTCL1 CLXN CMBL CMYA5 CNGA3 CNOT4 CNTD1 CNTNAP2 CNTRL COBL COL15A1 COL6A3 COL9A3 COLEC11 COLQ COMMD3 CORO2B CORO6 COX10 COX14 CPA1 CPEB2 CPEB3 CPEB4 CPED1 CPNE5 CREB1 CREBRF CRHBP CRKL CRLF2 CRNKL1 CRY2 CSNK1A1 CSPG4 CSRP3 CST1 CST2 CSTF2T CTRB2 CUEDC2 CUTC CYB5B CYB5R1 CYBRD1 CYP3A4 CYP4V2 CYRIA CYRIB DCAF1 DCAF11 DCAF6 DCLK1 DCUN1D2 DDI2 DDIT4L DDR2 DDX47 DENND5B DEPDC7 DEPTOR DERA DES DESI2 DGKD DGLUCY DHX29 DHX35 DIAPH2 DICER1 DIMT1 DIO3 DIS3L DKK4 DLC1 DMAC2L DMD DMPK DNAH12 DNAH2 DNAI2 DNAJA2 DNAJB4 DNAJC1 DNAJC24 DNAL4 DNASE1L1 DNASE1L3 DNTTIP1 DOK4 DOK5 DOLPP1 DPP8 DPT DPY19L4 DRC11 DRD1 DSC3 DSCAML1 DSG4 DSTYK DTNA DUOX2 DUSP10 DUSP13B DYRK1B DYSF DZIP3 EBF1 ECEL1 EDDM13 EEA1 EEF1A2 EFHD1 EGFLAM EGLN1 EHD2 ELAVL4 ELF2 ELK1 ELN ELOA ELOVL3 ELP3 EMC8 ENAM ENDOD1 ENO3 EPB41 EPHB1 EPO EPS15L1 ERBB4 ERBIN ERI1 ERICH4 ETFDH ETS1 ETV3 EVX2 EXD1 EXOSC7 EYA4 F2RL2 FADD FAM111A FAM120B FAM131C FAM133B FAM170A FAM185A FAM217B FAM228A FAM50B FAM53B FAM53C FAM78A FAM8A1 FAM90A12 FBLN5 FBN1 FBP2 FBXL17 FBXL18 FBXO21 FBXO25 FBXO28 FBXO31 FBXO32 FBXO40 FBXW10 FBXW4 FCGR1A FECH FEM1A FEM1B FEM1C FGF13 FGF14 FGF17 FGF4 FHIP1A FHL1 FHL3 FHOD1 FILIP1L FITM2 FKBP1C FKBP5 FLNC FLRT3 FNIP1 FOXN3 FOXO1 FOXO4 FRMPD3 FRMPD4 FRZB FSAF1 FTCDNL1 FXR2 FXYD4 FYCO1 FZD4 FZD9 FZR1 GAB4 GABRA5 GALM GALNT12 GALNT14 GAMT GATD1 GBP6 GCM1 GDA GDNF GFM1 GHSR GID4 GIMAP2 GIP GMNC GNA14 GOLGA6L2 GPAT3 GPN3 GPR137C GPR141 GPR15 GPR55 GPT GREM2 GRIN2A GSC GSTM2 GTPBP1 GUCY1A1 GYG1 GZF1 H1-4 H2AC20 H2AC6 H2BC10 H2BC18 H3C2 H4C3 HADH HAGH HAPSTR1 HAUS6 HBP1 HDAC4 HEATR4 HEATR6 HECA HELQ HELZ HEMK2 HFM1 HIBADH HIC1 HIKESHI HINT3 HIPK2 HIVEP1 HJV HLF HMBOX1 HOATZ HOMER2 HOXA7 HOXB8 HOXC10 HOXC12 HOXC8 HRC HRCT1 HS3ST4 HS6ST3 HSDL2 HSPA2 HSPB6 HSPB7 HSPB8 HSPG2 HTR7 HUS1B ICE1 ICOSLG IDI1 IDI2 IFI27L2 IGDCC4 IGFBP5 IGSF11 IKZF2 IL25 IL6R IMPA2 INHBB INSR IPO4 IPO7 IRF2 IRF6 IRS1 ISCA1 ISL2 ISLR ITGA7 ITGB1BP2 ITIH6 ITPRIPL2 IZUMO1R JADE3 JCAD JMJD7 JPH1 JPH2 KALRN KANK1 KANK2 KAT2B KAZALD1 KBTBD4 KCNJ11 KCNJ12 KCNJ8 KCNK16 KCNQ4 KCNQ5 KDM4D KDM6A KIAA1191 KIAA1586 KIAA1671 KIF13A KIF13B KLF12 KLF9 KLHDC2 KLHL2 KLHL25 KLHL30 KLHL31 KLHL38 KLHL40 KLHL41 KRT14 KRT33B KRT35 KSR1 KXD1 L3MBTL4 LAIR2 LAMA2 LAX1 LAYN LCMT2 LDAF1 LDHD LDLRAD4 LDOC1 LGI1 LHX2 LILRA2 LIMD2 LIMS2 LIPE LMBRD2 LMCD1 LMOD2 LMOD3 LMTK1 LMTK2 LNPEP LOC102723971 LOC102723996 LONP2 LONRF2 LONRF3 LPIN1 LPL LRRC2 LRRC20 LRRC30 LRRC52 LRRC53 LRRC71 LRRC8B LRRC8E LRRIQ4 LRRTM3 LSM12 LSS LYL1 LYRM7 LYSMD4 MACO1 MACROD1 MADD MAGEA12 MAGEA8 MALT1 MAML2 MAMLD1 MAMSTR MAN1A2 MAP2K1 MAP2K6 MAP3K20 MAP4 MAP4K3 MAPK8 MAPT MARCHF3 MAST2 MAST3 MB MBTD1 MBTPS2 MCM3AP MCM9 MDH1B MED11 MED13 MED9 MEF2C MEOX2 MESP1 MESP2 MET METAP1 METTL5 METTL9 MFAP5 MICAL3 MIEF2 MIGA1 MKKS MKNK2 MLIP MLXIPL MLYCD MMD2 MMRN2 MN1 MOAP1 MON1A MPDZ MPP4 MPP7 MRPL35 MRPL39 MRPL43 MRPL50 MS4A2 MSMB MSRB2 MSRB3 MSS51 MTCL1 MTHFD1 MTIF3 MTLN MTMR1 MTMR6 MTMR8 MTR MTURN MTX3 MUC7 MUL1 MXI1 MYADML2 MYBPC1 MYBPC2 MYBPH MYCBP2 MYF6 MYH1 MYH2 MYH7 MYL1 MYL11 MYL12A MYL2 MYL6B MYLK2 MYO18A MYO18B MYO1E MYO9A MYOC MYOM1 MYOM2 MYOT MYOZ1 MYOZ2 MYOZ3 MYPN NAA15 NAA30 NALCN NANOS3 NBAS NBPF9 NCR1 NDRG2 NDUFV2 NEB NEDD4 NEIL2 NEK7 NEXN NF2 NFASC NFATC1 NFE2L1 NFIB NFIC NFIX NGLY1 NGRN NIBAN1 NID1 NIF3L1 NIPSNAP3B NKTR NLRP12 NLRP7 NMRK2 NNT NOBOX NOD2 NOL3 NOMO3 NOS1 NOVA2 NPAP1 NPR2 NPRL2 NPY4R NR0B1 NR1D1 NR1D2 NR2E1 NR3C2 NRAP NREP NRK NRP1 NSL1 NSMCE2 NT5C1A NT5C3A NT5DC1 NUAK1 NUDT19 NUDT3 NUDT8 NUP133 NUP155 NUTM2F OBSCN ODAM OLFML1 OPA3 OPN3 OPTN OR11A1 OR1A1 OR2A12 OR2A5 OR2V1 OR6Y1 OR7C1 ORC5 OSBPL11 OSBPL8 OVOL2 OXNAD1 P2RX5 P2RY2 PACRGL PACSIN3 PADI2 PAIP2B PALLD PALMD PALS1 PARG PARM1 PARVB PATJ PATZ1 PBRM1 PCBD2 PCBP1 PCDH15 PCDHA13 PCDHA9 PCDHB12 PCDHGA3 PCED1B PCM1 PCMTD1 PCNT PDCD6 PDE12 PDE4A PDE4B PDE4D PDE4DIP PDGFRL PDHA1 PDHX PDK2 PDLIM2 PDLIM3 PDS5B PER2 PER3 PEX26 PFKM PGA5 PGLYRP4 PGM1 PHKB PHLDB1 PHTF2 PHYH PIAS1 PIGB PIGZ PIK3R1 PINX1 PITX2 PJA2 PKDCC PKIA PKN2 PKNOX2 PLA2G15 PLAAT1 PLCB4 PLCD3 PLCD4 PLCL1 PLEKHF1 PLIN1 PLIN4 PLIN5 PLK4 PLK5 PLN PLP1 PLPP3 PLPP7 POC1A POPDC1 POPDC2 POU3F4 POU6F1 PPARA PPARGC1A PPARGC1B PPDPFL PPM1J PPP1R12B PPP1R14C PPP1R1A PPP1R2 PPP1R27 PPP1R3A PPP2R1B PPP3CB PRADC1 PRDM6 PREPL PRICKLE3 PRIMA1 PRKCA PRKRA PROB1 PRPS1 PRPSAP1 PRR12 PRRG2 PRRG3 PRRX1 PRSS12 PRSS3 PRSS37 PRTN3 PSG1 PSKH1 PSMC1 PSMD6 PSMD7 PSMG1 PTAR1 PTCD2 PTCHD1 PTGR3 PTOV1 PTPN3 PTPRM PURA PVALB PVRIG PWWP3B PYCR2 PYDC1 PYGM PYGO1 PYY QTMAN R3HDM1 R3HDM2 RAB11FIP3 RAB12 RAB23 RAB30 RAB33A RAB39B RAB43 RABEP1 RAD1 RADX RALGAPA1 RALGAPA2 RAP2A RAPGEF1 RAPGEF2 RAPH1 RAPSN RASL11B RAX RB1 RBFOX1 RBM24 RBM5 RBSN RC3H2 RCBTB1 RCSD1 REEP4 REG3G RELL1 RETREG1 REV3L RFC1 RFX3 RFX7 RGP1 RGPD2 RGS16 RGS5 RHOBTB1 RHOT1 RICTOR RILP RIMKLA RIMS4 RNF111 RNF115 RNF123 RNF14 RNF144A RNF144B RNF150 RNF168 RNF169 RNF217 RNF31 RNF34 RNF6 RNFT1 ROBO2 ROBO4 ROPN1 ROPN1L RORA RORC RPA2 RPH3AL RPL3L RPP25L RPRD1B RPRM RPS6KA3 RPS6KB2 RPS6KL1 RPUSD4 RRAGD RREB1 RRM2B RSBN1 RSF1 RSPH6A RTL6 RTP3 RUNX1T1 RYBP RYR1 RYR3 SACS SAMD4A SAMD8 SAP130 SATB1 SCAF8 SCAI SCARA5 SCLY SCMH1 SCN1B SCN4A SCN7A SDHA SDHAF3 SDR39U1 SEC24C SEC31B SECISBP2L SEMA4D SERINC3 SERPINA4 SERPINF1 SETBP1 SETD6 SETD7 SGCA SGCB SGCD SGCG SGF29 SGK2 SH2D6 SHANK3 SHCBP1L SHMT1 SHPK SHPRH SIGLEC15 SIGLECL1 SIK2 SIM1 SIRPG SIRT2 SIRT3 SIX1 SIX2 SIX4 SLAMF1 SLC16A11 SLC18A3 SLC19A2 SLC19A3 SLC1A4 SLC22A3 SLC25A20 SLC25A27 SLC25A34 SLC25A4 SLC25A40 SLC29A2 SLC2A4 SLC36A4 SLC38A4 SLC41A1 SLC47A1 SLC51B SLC5A10 SLC5A2 SLC5A6 SLC5A8 SLC6A18 SLC6A9 SLC7A2 SLC8A3 SLC9A4 SLC9A7 SLFN11 SLMAP SLN SLX4IP SMAD5 SMAD9 SMARCD3 SMCO1 SMG1 SMIM21 SMIM45 SMOC2 SMPX SMTNL1 SMTNL2 SMURF1 SMYD1 SNAPC3 SNPH SNTA1 SOAT2 SOCS4 SOCS5 SORBS1 SOS2 SOWAHA SOX6 SP4 SPA17 SPAG6 SPAG9 SPARCL1 SPATA2L SPATA32 SPATS2 SPEG SPEM3 SPG11 SPIN2A SPOCK1 SPPL2A SPTB SRFBP1 SRL SSH2 SSX2IP ST3GAL1 ST8SIA3 STAC3 STAG2 STAM STEAP4 STK3 STRIT1 STX17 SUN2 SUN5 SUSD5 SVEP1 SVIL SYDE1 SYNC SYNE1 SYNE2 SYNJ2 SYNJ2BP SYNM SYNPO SYNPO2 SYNPO2L SYNRG SYPL2 SYT12 TACC1 TACC2 TACO1 TAGLN3 TAS1R1 TAX1BP3 TBC1D1 TBC1D22B TBC1D3E TBC1D3L TBC1D4 TBCK TBX15 TBX3 TCAF1 TCAIM TCAP TCF4 TDRD3 TEF TEX2 TEX26 TFAM TFF3 TGFBRAP1 THAP11 THRB THUMPD3 TIMM21 TLCD4 TLE2 TLN2 TM2D3 TMED1 TMEM108 TMEM131L TMEM132B TMEM132D TMEM163 TMEM178B TMEM182 TMEM190 TMEM205 TMEM209 TMEM229A TMEM242 TMEM245 TMEM256 TMEM38B TMEM86B TMEM8B TMEM95 TMLHE TMOD1 TMOD4 TMT1A TMTC3 TNF TNKS TNNC2 TNNI2 TNNT3 TNPO3 TNRC6B TNRC6C TNS1 TNXB TOB2 TOX4 TP63 TPM1 TPM2 TPM3 TPPP TRABD2B TRAF1 TRAPPC6A TRDN TRIM33 TRIM40 TRIM45 TRIM52 TRIM54 TRIM69 TRIM7 TRPM4 TRPM7 TSHR TSPAN18 TSPAN2 TSPAN8 TSTD3P TTBK2 TTC21B TTC33 TTC9 TTL TTLL11 TTLL2 TTLL3 TTN TTYH2 TUBGCP4 TXLNB TXNIP TXNL1 TXNL4A UBE2B UBE2D1 UBE2D4 UBE2QL1 UBE3A UBE4A UBN2 UBQLN2 UBQLNL UBR3 UBR5 UCP3 ULK2 UMAD1 UMOD UNC45B UQCC4 USF3 USP2 USP24 USP25 USP27X USP29 USP34 USP38 USP45 USP54 USP8 UTRN VEZT VGF VGLL2 VLDLR VPS13A VPS13C VRTN VSIG10 VWF WBP1 WBP1L WDR3 WDR5B WHAMM WIPF3 WNK2 WSCD1 XIRP1 XIRP2 XKR5 XPNPEP2 XPO4 YBX3 YDJC YPEL2 YY1AP1 ZBTB16 ZBTB37 ZBTB47 ZBTB7A ZC3H12D ZCCHC12 ZCCHC14 ZCCHC24 ZDBF2 ZEB1 ZFAND2A ZFX ZFYVE1 ZFYVE16 ZFYVE9 ZHX2 ZHX3 ZNF100 ZNF106 ZNF121 ZNF134 ZNF136 ZNF157 ZNF20 ZNF236 ZNF25 ZNF283 ZNF292 ZNF302 ZNF354B ZNF367 ZNF41 ZNF445 ZNF462 ZNF532 ZNF555 ZNF584 ZNF587 ZNF608 ZNF660 ZNF703 ZNF729 ZNF76 ZNF775 ZNF776 ZNF827 ZNF92 ZNRF4 ZXDB
